Paper: PMC9001684
Gene lists read by software from the paper's tables and supplementary files (Rummagene). Names were converted to human gene symbols, whatever the organism studied; row order is not kept.

Column: 41467_2022_29500_MOESM5_ESM.xlsx-Gene_Fusion_Primer-gene1
Caption: Dataset 1
Genes (28): ATIC CARS1 CCDC6 CD74 CLTC DCTN1 EML4 ETV6 EZR GOPC HIP1 KIF5B KLC1 LMNA LRIG3 MSN NACC2 NCOA4 NPM1 QKI SDC4 SLC34A2 STRN TFG TPM3 TPM4 TRIM33 VCL

Column: 41467_2022_29500_MOESM5_ESM.xlsx-96_Plex_Info-gene_name
Caption: Dataset 1
Genes (95): ABL1 ABL2 ACVR1B AKT1 AKT2 AKT3 ALK AMER1 APC AR ARAF ARID1A ARID1B ARID2 ASXL1 ATM ATR ATRX AURKA AURKB AXIN1 AXL BAP1 BARD1 BCL2 BCL2L1 BCL2L2 BCL6 BCOR BCORL1 BLM BRAF BRCA1 BRCA2 BRD4 BRIP1 BTG1 BTK CARD11 CBFB CBL CCND1 CCND2 CCND3 CCNE1 CD274 CD79A CD79B CDC73 CDH1 CDK12 CDK4 CDK6 CDK8 CDKN1A CDKN1B CDKN2A CDKN2B CDKN2C CEBPA CHD2 CHD4 CHEK1 CHEK2 CIC CREBBP CRKL CRLF2 CSF1R CTCF CTNNA1 CTNNB1 CUL3 CYLD DAXX DDR2 DICER1 DOT1L EGFR EP300 EPHA3 EPHA5 EPHA7 EPHB1 ERBB2 ERBB3 ERBB4 ERG ERRFI1 ESR1 EZH2 FANCA FANCC FANCE TENT5C

Column: 41467_2022_29500_MOESM5_ESM.xlsx-AmpliSeq_Target_Info-RegionName
Caption: Dataset 1
Genes (95): ABL1 ABL2 ACVR1B AKT1 AKT2 AKT3 ALK AMER1 APC AR ARAF ARID1A ARID2 ASXL1 ATM ATR ATRX AURKA AURKB AXIN1 AXL BAP1 BARD1 BCL2 BCL2L1 BCL2L2 BCL6 BCOR BCORL1 BLM BRAF BRCA1 BRCA2 BRD4 BRIP1 BTG1 BTK CARD11 CBFB CBL CCND1 CCND2 CCND3 CCNE1 CD274 CD79A CD79B CDC73 CDH1 CDK12 CDK4 CDK6 CDK8 CDKN1A CDKN1B CDKN2A CDKN2B CDKN2C CEBPA CHD2 CHD4 CHEK1 CHEK2 CIC CREBBP CRKL CRLF2 CSF1R CTCF CTNNA1 CTNNB1 CUL3 CYLD DAXX DDR2 DICER1 DOT1L EGFR EMSY EP300 EPHA3 EPHA5 EPHA7 EPHB1 ERBB2 ERBB3 ERBB4 ERG ERRFI1 ESR1 EZH2 FANCA FANCC FANCE TENT5C
